Source: Rummagene, which extracts columns of genes from supplementary tables. Genes are given as human symbols even where the study used another organism, and not in the table's order.

Genes (110): MKKS, SALL1, DSTYK, ITGA3, INPP5E, INVS, PKHD1, IFT122, CC2D2A, EYA1, PAX2, VHL, HPSE2, SGPL1, TTC21B, DICER1, TMEM216, PDSS2, BPTF, ITSN1, MYO1E, SIX1, MAGI2, NPHP1, CEP290, WDR73, TRAP1, SIX5, NUP93, ARL13B, OFD1, ALMS1, ARHGAP24, SMARCAL1, NEIL1, PKD1, SIX2, INF2, AHI1, TNS2, KANK4, LMX1B, MYH9, COQ8B, TSC2, CD2AP, TMEM67, WT1, TSC1, SRGAP1, COL4A5, GATA3, CHD1L, CHRM3, MUC1, AGTR1, SDCCAG8, NPHP4, NUP205, APOL1, NPHP3, UPK3A, BMP4, TNXB, UMOD, XYLT1, FREM1, DLC1, WNT4, LAMB2, AGT, TRPC6, MET, IL36G, WDR35, COL4A4, COQ6, PKD2, ITSN2, PLCE1, LRIG2, SOX17, HNF1B, FN1, RET, WNK4, KANK1, ROBO2, CUBN, RPGRIP1L, NOTCH2, IQCB1, COL4A6, GCC1, ACE, ITGA8, FGF20, ACTN4, PTPRO, COQ2, GLIS2, KAT2B, SCARB2, DLG5, COL4A3, DGKE, CDK20, NEK8, GRIP1, ARHGEF17
Column: 41467_2019_13382_MOESM12_ESM.xlsx-Sheet1-Unnamed_1
Caption: diseases and hereditary tumor syndromes (Fig. 5a, b, Supplementary Figs. 16, 17; Supplementary Data **9**)  Supplementary Data 9

Genes (1976): ACAN, BLOC1S1, RPS5, HMGA2, DTYMK, NUDT1, HIPK2, TMEM123, GATM, SMIM1, PGP, PGLS, PAIP2B, HNF1B, TIMM13, DDAH2, SYPL1, C1QBP, SOX11, KIDINS220, SEC11C, ILK, GSN, SGO1, NKTR, EMC6, GATA3, CNKSR3, TMEM14C, SCD, RBMS1, SOD3, MRPL28, RPL32, SERBP1, SELENOP, AQP3, AIFM1, JUN, RPL15, TPR, CSPG4, AKR1C3, PNRC2, BEX4, UBA52, ACOT13, NDUFB4, HLA-A, EIF4G2, PHLDB1, NR2F1, NDUFA13, ATP6AP1, SF3B2, RPL34, AP2M1, MORN2, CAPN3, CFL1, SPC24, YY1, CEP57, TUBB6, HIGD2A, TMPO, PODXL, ITM2A, THY1, SRSF2, SOD1, SEC62, COL2A1, PABPN1, ARPC5, EEF1A1, HMGN3, HOXC9, APLP2, EMILIN1, C21orf58, PDLIM2, SET, NSRP1, BMP3, CSNK1E, COXFA4, NES, MIEN1, TAX1BP3, TMEM258, MLLT11, CHMP4A, HOOK1, GSTA4, RPL37A, SYNGR1, RPS26, DDAH1, SCRN2, TCF21, GTF2A2, BAZ1A, DST, HMGB2, PRSS8, FUS, C19orf81, CCDC34, NPHS2, SLC25A1, SRPX, DYNC2I2, DYNC1H1, TRAM1, GAS2, NDUFV2, NENF, GYPC, TSTD1, SLF2, CITED2, LMAN2, MYL6, ERBB3, ASAH1, MAB21L2, LGALS3, DKK1, DPYS, HNRNPA1, PAICS, RPL30, PSME2, CCNG2, PPA1, B4GALT5, DLL3, CUBN, H1-10, TFAP2B, GPC1, IGFBP5, DDRGK1, SDC2, PDLIM4, RPL13A, NR2F6, KTN1, PDIA3, COX14, CDCA4, PRR13, PSMD2, HIBADH, NDUFB9, C19orf53, LAMC1, ARSD, RPS7, MINDY2, SRGAP1, PAPSS1, BOC, HMGN1, TNNI1, COX7C, FIS1, SLC12A2, SLIRP, UCHL1, SMS, LGALS2, C1orf54, HES1, EIF3K, ERBB4, ARL2BP, ANXA11, SSTR2, IDH2, LSM3, MRPL36, HOXA7, UBE2B, RPL29, TMEM18, TRIM2, TFF3, SLC3A1, FKBP9, SMARCC1, LSM7, SLC38A1, SMC2, RCN2, EFNA5, BLNK, AKR1A1, COL11A2, COX8A, EDN3, SOX4, SSR3, PPIB, PRDX6, CIAO2B, CRABP2, HMGN2, SNX6, F10, SGO2, CSTB, PPT1, LDHB, RPL39, CAPG, USP18, GRN, RUFY3, MECOM, MACF1, STX3, OAF, ZFP36L1, NPC2, TMEM97, SYAP1, RPA3, DYNLL1, MGST1, TSPAN6, ARHGAP24, EPCAM, RAB11FIP2, BIRC5, P4HB, CUTA, COL12A1, AIMP1, SKA2, F2R, NDUFA1, HEXB, FNBP1L, ECHDC2, GALNT11, IMPA2, TTYH1, CENPM, CCDC85B, ST3GAL6, CDC42, RAMP2, ARF1, EPB41L5, OGA, EI24, RHEB, MMP16, NHERF2, PTPRF, CLTA, STMP1, NHP2, PATJ, FAM171A1, TXNIP, RAB2A, DUSP23, NIPSNAP1, RPL36, PTPRO, ID2, BANF1, LHFPL6, PMP22, SLC3A2, CCDC167, CTBP2, TPM2, CRYAB, DDX24, KCNH2, HNRNPK, PAX8, CNP, MCRIP1, METTL9, S100A11, PNISR, CLDN6, CCDC80, TMEM245, NHLH1, EAPP, DCXR, ATP6V0D1, CRIP2, HOXD8, VGLL4, PPP1R14C, CELF2, ETV5, GLYATL1, LSR, TJP1, GNG2, GINS2, AURKB, HOXB6, NIPSNAP2, COMMD8, GALM, NONO, PET100, ALKBH7, SSBP3, TM9SF3, MRPL32, SNRPD2, HOXB3, RPL8, PIN4, SNRNP70, DSTN, RAB7A, FADS2, PSMD8, ID1, LY6E, HAGH, PPP1CA, HDAC1, TFDP2, BMP7, CNOT7, COL8A1, RPL36A, PABPC1, TUBB4B, SPTAN1, CNIH4, NLRP1, ITGA10, ANP32B, IDI1, BBX, SPTSSA, TOP2A, GLS, SKP2, GLG1, ADAM10, UQCR11, FBL, DCN, P3H4, BEX2, HMGXB4, LIMD2, BCL7A, TMSB15A, CD44, KRT10, BMP4, CDKN3, ATP5F1B, CCT4, FGFRL1, IGFBP2, FOXP1, TNS2, PMM1, CALD1, ACTC1, C12orf75, NDRG1, RIDA, PRMT2, VBP1, MPHOSPH8, JAG1, CHD7, SLC44A4, PTTG1, HINT1, CAVIN3, NDUFB1, BZW2, CDK1, ZKSCAN1, PTMA, TINAG, RPL22, ATP5F1E, PLD3, ZFYVE21, DPY30, NICOL1, ABHD11, COL21A1, TCEAL9, NDUFA2, RTN4, PCDH17, IER3IP1, CDCA3, RPL11, ANAPC15, TFAP2A, ARF6, ARL3, IER2, ANAPC16, TPI1, H4C3, RDH10, PDGFRB, PHACTR1, CRMP1, ALDOA, ZBED11, CCDC66, ATP5IF1, KIF5C, PDCD6, CKS1B, RNF130, CXCL12, DHRS7, ALDH1A1, MMP24OS, VAMP8, PIMREG, COX20, CTTN, GLIPR2, YWHAQ, CAPZA2, CCND1, NR2F2, CKAP4, CAPN6, ARPC1B, MT-CO2, HSP90AB1, TCF25, CD151, YPEL5, MLEC, MICU2, COL3A1, CCDC198, TMEM160, MICOS13, TSPYL1, MDM4, ZWINT, LRRFIP1, SNX3, MGLL, GSTK1, FARP1, CALU, CETN2, YWHAH, TMEM150A, TMED9, FAHD1, MFAP2, COL1A2, ANP32E, COL4A1, APEX1, PAX3, HNRNPM, MYO6, SLC39A5, BLVRB, NEFM, TMEM50A, EIF3H, GMDS, DAZAP2, SBSPON, FBLN1, RDH11, CYS1, TMPRSS4, LTBP4, SRI, COX7A2, TRA2B, UQCR10, TSHZ2, SERTAD4, LMO4, ASPH, MAD2L2, IVNS1ABP, HDDC2, CLIC1, CTNNAL1, ZCCHC17, ITM2B, CDK2AP2, RPS6, TPT1, UBL5, EIF3L, COX4I1, NUDT4, HNRNPH3, RHOBTB1, MARCKS, CHCHD6, PBX2, TMEM106C, POU3F3, LAMB2, ATP6V1G1, BPHL, ENAH, PALS1, KIF20B, ERICH1, SRRM2, PRXL2A, GPC6, RAD23A, RPL10, RPS2, RPL31, DYNLRB1, CLDN4, RAB3IP, TUBA1C, PSMB5, RPL27, PEG10, CPE, MRPL12, TIMP1, RAB6A, BNIP3L, CLDN3, SIGIRR, TTC3, TBCB, CAPRIN1, RAB34, TMED10, MIS18BP1, STC1, DDX5, LAPTM4B, LSM4, ZFHX4, GSTM3, FZD3, ADSL, ATP6AP2, DMAC1, PITX3, BCL11A, MYL12B, POMC, COL14A1, PHLDA1, PSMB3, MORF4L1, PPP1R16A, ASPN, BEX3, SCAND1, RPL13, PSMB1, CCND3, CDK16, COL6A3, PKM, MRPL57, PSIP1, NDUFA12, REEP5, ELAVL2, MPV17, COA3, SELENOK, CARHSP1, GALNT2, UNC119, PHF6, MRS2, HSBP1, SPARCL1, FOXD1, TYMS, LAMA5, ANXA5, SMIM14, GAP43, WSB1, ROBO2, GLUL, RPL24, EPN1, UCMA, FAM162A, MRLN, PSMD7, PSAP, RBPMS, INSM1, RGS14, ZNF462, COL15A1, SEMA6A, EEF2, VEGFA, HNRNPH2, NCOA1, DNAJA1, ACAA1, GPC2, DNPH1, MYL6B, MFAP4, MRPS15, TCF12, DPM3, GHITM, PPP1R1A, MYH10, GTF2I, WT1, TM7SF2, UBXN4, TCEAL7, ARPP19, RBM39, PPP3CA, MATN4, FBXO5, S100A14, KLHL35, STMN4, RPS20, ETFB, OLFML3, RTL8A, PAFAH1B3, NDN, FOXC1, NCKAP1, RNASEH2C, NRK, EIF1, LPP, UQCRQ, AOPEP, BTG1, IGFBP4, EFEMP2, HMGB1, TSPAN3, PDIA6, SOST, SDHAF3, MRPL33, TMEM147, RPL18, TRAPPC1, SLC27A2, BCAT2, RPL21, SPARC, KDELR2, TRIB2, TMEM14A, H3-3A, RPL38, CNN3, LMAN1, RPS3, ADAMTS1, IGF2BP2, CCNB2, CNPY2, MT-ND5, GSTP1, RPL35A, SHISA5, KIF12, GDF10, GDI2, KCNJ15, SOX6, C1QTNF3, NOP53, RPL17, MYL12A, BIN1, OSTC, PBDC1, LOXL1, FBXO7, MID1, FGFBP3, VDAC1, B2M, COX6B1, PRDX3, CTSB, HES6, RAP2B, MYL11, TUBB2B, PCBD1, FGFR3, FAT1, DSEL, PDE4DIP, SDF4, APOE, RTN3, ENC1, AHCYL1, ASRGL1, CAPN1, ITFG1, NRP1, CBX1, FNDC3B, SNRPN, TERF1, UQCC2, KIF1B, FN1, OGN, PSME1, C5orf15, SUCLG1, SPCS2, SNRPB, IFI27L2, TMBIM6, ILF2, TUBA1B, MIMS2, ZFAND5, SULT1E1, PAFAH1B2, SPP1, SLC39A10, MAP1LC3B, NAP1L1, FAM133B, MDFI, VAPA, SIX1, BNIP3, DDR2, DPYSL3, YWHAG, NCOR1, EMX2, RANBP1, MATN1, CIB1, TMEM179B, UBL7, CYCS, AGTRAP, MRPS12, CHMP5, ZFAND6, CDC20, PTMS, FBXL5, LITAF, ITPRID2, RPS28, KRT19, HSPA5, KDELR1, CFDP1, EIF4EBP2, LGALS1, RBMS3, SSR1, HINT2, NDFIP1, NDUFB10, VCP, INSR, SYF2, QPRT, RPS24, G0S2, NDUFC1, ECH1, PLEKHB2, NOP10, NDUFV3, MYOG, PDGFRA, TGIF1, MSRB2, RPL35, BZW1, RAC1, BUB3, CPXM1, LMNB2, COL27A1, MT-ND3, UBC, MACROH2A1, COPE, IGFBP7, CHPF, BLCAP, PALLD, LAMTOR4, GNAQ, OST4, PFN2, NPM1, ENY2, COX5A, MYOD1, SQSTM1, SEC61B, SELENOS, LSM5, RPLP2, CDKN1C, AKIRIN1, NDUFB2, NPM3, SULF1, CNMD, TMEM167A, COA8, CRB2, TUFM, UBB, PGAM1, DAPL1, UCP2, ZFHX3, ELAVL4, ZC3H13, SOX9, NFIA, ELN, EZH2, FLNA, SERPINE2, MIA, GSPT1, SMARCA5, NBEAL1, TNNT2, HMGB3, COL5A2, ASS1, ACO2, XBP1, COX7B, IL11RA, AGPAT2, RPL7, FRMD4A, HES4, MAFB, WASF2, RDX, MXD3, RPL37, PICALM, SPTBN1, CHLSN, PTN, SAE1, RBM47, PARD6B, STMN2, LMNA, ACTN4, RAD51AP1, NPHS1, RPS8, GDI1, CDV3, ID4, CALR, ISLR, OCIAD1, PSMA4, SERINC1, FBXO21, UXS1, CLSTN1, NINJ1, YBX1, SON, RHOBTB3, CCNB1, RBM3, RSL1D1, VPS28, GPM6B, SINHCAF, CAMTA1, RPAIN, AP1M2, DGUOK, ABRACL, VAV3, ACSM2A, LRRK2, CALM2, MRPL23, RGMB, ENPEP, GADD45A, NUMB, EIF3E, EMC10, RPLP0, S100B, FDFT1, S100A6, DCX, RPS14, AIF1L, CDK6, PFDN5, ACADVL, UBE2S, TPM1, RPS23, RTRAF, CMTM6, BGN, PTPRD, MGST3, AGRN, MT-ND1, ARL6IP1, PPDPF, TNRC6B, HELLS, NRP2, PCP4, NT5DC2, PPP1R14B, ERP29, MME, USP1, XPO1, COL4A2, STMN1, KCNJ16, COL11A1, NDUFA8, AKR1B1, CHP1, TMEM178A, PTOV1, RPL18A, SUMO2, CRABP1, RFLNA, SOX2, MFHAS1, RPS16, CKB, AP3S1, HTRA1, COL18A1, SPC25, RAD21, LEPROT, TTC14, DYNLT1, CTSD, PCOLCE, RPL19, ARHGEF3, GCSH, CDH16, GPX3, BPTF, ATP5MF, SRM, ATP2B1, USP11, SNRPE, AKR7A2, HSPB1, CHMP2A, ARL4C, PLOD3, TYRO3, NME4, NDUFAF3, TCEAL2, ATRX, SRSF7, RPL12, CDH6, TMEM59, NDUFA3, NEFL, GOLGA4, HMGCR, LTBP1, ZIC2, ATP1B3, GET1, VIL1, FLRT2, S100A16, PPFIBP1, KRT8, ALDH6A1, RPN2, RRBP1, COL6A2, PRELP, LMNB1, RAP2C, SRP14, COL1A1, DMD, VCAN, HNRNPDL, CAMK2N1, MAF1, DBN1, CLU, MT-ND4, ADI1, FGFBP2, KGD4, PCLAF, SOX10, UQCRH, TSPAN12, DNER, RACK1, NASP, IMPDH2, STRAP, CHRNA1, GNB1, SYNPO, TXNDC17, TIMM8B, GPC3, TACSTD2, TMEM106B, C12orf57, ISYNA1, PCOLCE2, CNDP2, MAGEF1, LRPAP1, FGFR1, SSB, BCHE, ATP5F1D, RO60, FAU, EIF4A2, RABAC1, ATP6V0E1, MITF, PAK3, SH3BGRL, STRADB, CKAP5, GPX4, MSMO1, PAPPA, ENPP1, PAPSS2, PRDX1, ERGIC3, MYL1, OXA1L, SH3BGRL3, VAMP5, CD99, RPL23, TMEM80, PGK1, AUTS2, SUMF2, SSR2, TSC22D1, SIVA1, TMSB10, DHX36, ODC1, NGFR, UBE2C, PLTP, LHX1, PCBP1, RSRP1, TNMD, ATP5MK, NME1, BTF3L4, NECTIN2, MAL, H2AZ2, COL9A3, RPS27L, MT-CO1, RPL27A, IL32, PON2, STON2, C11orf58, CD46, RPS18, KIF23, ZDHHC4, SVIL, VAMP2, CD81, NDUFS8, S100A10, CKS2, DMKN, CTSL, PEBP1, LSAMP, DNAJC1, SNRPG, CCDC12, SFPQ, ATP5PO, NHLH2, NOVA1, CMC2, S100A4, GLRX5, MKI67, ELOB, EIF3M, NFATC3, CBR1, BRD3, RPS27A, KLF6, MSRB1, ARL6IP5, GULP1, APMAP, PPIC, BKGD, RPS3A, TMSB4X, CAPN2, HMGCS1, STT3B, ANK3, RPL10A, BCAM, NPW, FMOD, UBE2V2, XYLT1, NCAM1, HP1BP3, TMEM219, FXYD6, CHCHD10, USP22, NDUFB3, RRM1, MTDH, LIMCH1, POLR2L, GABARAPL2, HNRNPD, SDC4, KRT18, CAMLG, CKAP2, CSRP2, TKT, SCOC, COX5B, ENO1, EIF3F, THSD7A, TIMP2, TOP1, RHOA, CYB5A, TRAPPC6A, QDPR, CLDN10, ACTB, ATP5MC2, STUB1, AKAP12, ARHGAP28, GNG11, EIF6, COL9A2, RPL6, BRI3, GINM1, FBN2, FOXC2, HMGA1, ID3, TECR, MYDGF, ZNF503, FKBP2, LAMTOR2, GPX1, LGMN, TOMM7, RPS21, BASP1, FLRT3, NDC80, SKP1, NOTCH2, MAT2A, DLK1, GMNN, YIF1A, LTBP3, ITGB3BP, ROBO1, SNRPF, NDUFA6, CNTN2, CBR4, COX6A1, MTURN, CTDSPL, TPPP3, SERINC5, PSMC6, TAGLN3, RBBP4, TSPAN1, SQLE, MPC2, MRPL51, PKP4, TIMP3, ARHGEF12, ATP5PF, CELF1, CD59, SERF2, EIF1B, MTIF3, DYNC1I2, RPS9, MLANA, ACTR3, SUB1, SLC2A4RG, HDHD3, EMC4, MPST, SFRP2, UGP2, TMEM263, PLEKHJ1, SEC61G, MACROH2A2, RHOB, FXYD2, PTS, LGR4, ADAMTS9, RHNO1, EBP, SMC3, MTCH2, GRHPR, RAB29, MT-ATP6, PRC1, MXRA8, KIF11, CST3, WLS, S100A1, SERPINF1, SPINT1, COMMD6, UBE2T, CRTAP, CCNI, VDAC2, GAPDH, FIBIN, TPX2, CAST, NAA38, AIG1, VAT1, MUC1, ERLEC1, CARD19, CHD9, BCAT1, RPL23A, APP, EEF1E1, SELENOW, CENPA, COL5A1, KIF5B, MORF4L2, POLR2J3, GLUD1, UGCG, AURKAIP1, RPL7A, CSNK1A1, EBF1, FSCN1, ITIH5, KDM5B, HGD, NDUFB7, BCAP31, DEK, ENTPD5, IFITM2, CLTC, CERS2, ARHGAP5, MTRES1, RPS4X, TRMT112, SCP2, MGP, RPSA, TXN, HADHA, PUF60, NME3, MAP1LC3A, COA4, AIF1, PGD, GGH, CD9, BRD2, UGDH, KIF2C, TYRP1, RTN1, ACTG1, CXCL14, ARGLU1, RTF1, RBM6, SORBS2, DDN, FRAS1, REXO2, RCN1, ZFP36L2, N4BP2L2, HACD3, RHOC, CDH2, ALDH9A1, RND3, CENPW, ACVR2A, PARM1, ATP5ME, RPL9, RPLP1, PPCS, SALL1, LUM, APRT, SUMO1, EZR, DNAJB6, KIFC1, PFDN4, TRIL, DDR1, PCM1, PCBP4, RAB25, RPL14, PODXL2, SLC12A1, UNC50, MATN3, MEX3A, PTTG1IP, ATP5MC3, KIF9, EBPL, SCUBE3, PTH1R, RAB11A, ENHO, OAZ1, PRSS23, KLHDC2, UBE2E3, ARMCX3, DUT, NDUFB6, SMARCA4, CALM1, MAZ, GAMT, CD164, SNORC, STARD3NL, SELENOT, NFIB, PLAC9, COMMD4, PHGDH, TSC22D3, IGF2, MZT1, TMA7, SPINT2, CENPK, TPM4, PBX1, NDRG2, EDIL3, SUPT16H, TNNT1, RIPOR1, UQCRFS1, CARMIL1, NDUFAF8, NPNT, MRPS6, TMCO1, ELOC, SH3KBP1, LDHA, ZNF106, NPDC1, DAD1, NSD2, VIM, MDH1, GTSE1, PCDH9, H3-3B, ARHGAP29, CENPF, COL9A1, MCTS1, LRRC59, TMED4, RPS13, MIDN, QKI, HNRNPU, CNTLN, CTSC, KPNA2, ATP6V0B, CREB3L2, GNAS, ERBB2, MARCKSL1, RPL36AL, SMC4, SRSF10, CENPE, LAPTM4A, B4GALT1, ATRAID, MT-ND6, UBA1, HPN, ARID3A, EDNRB, PFN1, FMO1, RAB5C, SMIM24, RPS12, CLDN7, DDOST, EIF1AX, FTL, EIF4B, ARLN, CBX3, MAP4K4, RNF181, FKBP10, ATP5PD, RBMX, CCN1, APLP1, MND1, PLAC1, DEPDC1, PFDN2, SAT1, TRIM28, SMDT1, RAB11B, EIF5A, ZEB2, RAN, CCNG1, NSG1, SERPINH1, AMN, PCNA, YWHAZ, CHD4, RBBP7, SLC25A5, CCN2, ANKRD12, TACC3, MMP14, CYBA, MYC, RPL22L1, MEIS2, NUCLEOLIN, CYP1B1, PEPD, CFL2, ACSF2, PRDX2, PITX2, SRSF3, EPHX1, CTHRC1, GNG3, ZNHIT1, PNKD, DNMT1, PTPRS, MGMT, TCF4, EIF2S3, ARL2, TAX1BP1, RPS11, MEAF6, RPL3, DBNDD1, DDIT4, SHISA2, USH1C, CLIC4, CTNNB1, RAB13, PARK7, NUCKS1, HTATSF1, ERG28, HOXA3, TMED2, AK3, EIF5, TLE1, C1orf122, PSMA2, ACAA2, SPOCK2, EIF4EBP1, ZNF428, MYL9, SDCBP, ECRG4, YWHAB, UBE2N, LAMB1, PARP1, RPL4, NAXE, CLEC11A, PLS3, PRKAR1A, HIGD1A, TMEM52B, CXXC5, BTF3, HOXA10, ARF4, DPYSL2, COL6A1, PRKAR1B, DBI, CITED1, ARRDC3, NID2, LRP2, NUDT3, MAP2, CGNL1, SSR4, TGFBR3, NDUFS6, SPCS1, PIN1, MRPL54, PLEKHA1, EPYC, ATOX1, TERF2IP, LUC7L3, PSMB6, FLNB, MYO10, UTRN, IL13RA1, CHCHD5, SLC16A4, SVIP, AKAP9, PRRC2C, VMP1, CBX5, FRZB, HNRNPA0, PHIP, KMT2E, MAP1B, UBXN1, PLPP3, TM4SF1, RAD23B, MED28, NDUFA5, UGT3A1, HCFC1R1, PLXNB2, CDK4, UGT8, PTGES3, BEX1, CKAP2L, PHF14, TMEM256, NEB, PDLIM7, GCHFR, SLC37A4, EEF1D, CYB5R3, SLC25A6, CPEB4, RPS17, CLIC5, GSTO1, PIF1, GOLIM4, FDPS, CALM3, GOLM1, VPS35, MZT2B, SESN3, FABP7, SFT2D1, RBFOX2, ECHS1, NQO2, PLOD2, HNRNPA2B1, CLDN5, FTH1, OLA1, MYEF2, IRX1, THBS1, BCAN, PDLIM3, LHX9, PDS5B, KIF22, DSC2, HAPLN1, RPS19, ARHGAP11B, SMC6, MT-CO3, PLIN2, MYH9, SPATS2L, MAB21L1, YWHAE, MYL4, SMC1A, TSPO, JUND, CADM1, GIPC1, DYNC2LI1, ITGA3, RUNX1T1, CISD1, CD24, TUBB2A, RPL41, P4HA1, PTGR1, IRF2BP2, ZNF704, FOXP2, OCIAD2, RRM2, TRPS1, STK26, TMBIM4, BST2, SNRPD1, SEC22B, MPZL1, ATP5MC1, ZDHHC9, TBC1D1, PCDH7, MAP3K1, KLC1, DDX17, ARL1, YBX3, PDIA4, COX17, IFITM3, RNF5, TCEAL3, DSP, MT-ND2, PGRMC1, GAS1, ATP1B1, NUF2, TMEM176A, DAAM1, OAZ2, ELAVL3, SELENOM, EPHX2, LRRC17, MICOS10, MT-CYB, FAM3C, RPS10, PSMD6, GTF3A, CRYL1, TUBA1A, MMADHC, RPL5, PPIA, PXDN, DCDC2, KLHL13, S100A13, MAGED1, MPC1, SARAF, RPS27, TOMM22, EFNB1, HNRNPR, PCSK1N, ATP6V1F, ASPM, CIRBP, BSG, MSI2, CANX, BBLN, ATP1A1, MDK, COTL1, SEMA3B, H2AJ, EMP3, EEF1B2, HNRNPA3, CYTL1, WDR83OS, ANXA4, GTF2H5, CBX6, DLGAP5, DDX10, SMIM30, CD63, HEBP2, ADD3, WFDC2, MGST2, MYO9A, WWP2, TSPAN2, NACA, HSPE1, CCND2, RAB1A, GLRX, DCTN3, TSPAN4, NEU1, CSDE1, POLR1D, TMEM141, ENSA, AK4, NUSAP1, DPP4, TPGS1, DCC, DACH1, RBPJ, AP1S2, CYP27A1, MEF2C, ARID5B, KCTD12, MANF, ANXA6, HOXA9, PCMT1, ATP5F1C, MRPL52, ANXA2, UGT2B7, LAMTOR5, FSTL1, NDUFB8, ITM2C, CENPV, TIMM17B, CDH11, RPL26, TMEM134, RPS29, SND1, ZNF703, GPM6A, CCDC14, PMEL, HNRNPAB, EBF3, TUBB, NHERF1, PPP2CA, ERH, CXADR, KHDRBS1, CLTB, GADD45G, TBCA, SGCA, HSPD1, MAGED2, PAIP1, CAPNS1, GOLGB1, ITGB1, PTPN13, NDUFC2, TMEM176B, SMARCA1, ANXA1, PAIP2, LY6H, CENPN, PNRC1, H2AX, FCGRT, PERP, RPL28, COL8A2, TP53I3, HSP90B1, SNCA, NKAIN4, EIF4A1, HDAC2, NIT2, COX6C, NTRK2, CEBPD, PRDX5, SNAI2, PPP1CB, DCAF8, HSPG2, SLC16A1, PLEKHA5, ETHE1, EMC7, GNG5, H2AZ1, SRSF5, CCNA2, ARPC1A, EID1, PSMA7, EDNRA, NREP, PDZK1, DAB2, HOOK2, RPS25, ORMDL1, ACLY, PRDX4, SAP18, RPS15A, STARD10, LBR, MAD2L1, NDUFS5, MMP2, SYNE2, FYN, CLCN5, HOXB2, PLP1, PRRX1, PRELID1, PTBP3, HSP90AA1, CYSTM1, HNF4A, FKBP3, TMEM205, TSG101, H1-0, CHCHD2, EPS8L2, PAX2, SEMA5A, SRGAP3, FABP5, ACAT1, CDH15, JPT1, SERP1, SCAF11, PTGFR, ATP5MG, TMEM98, RPS15, ARPC3
Column: 41467_2019_13382_MOESM6_ESM.xlsx-D29-ThF-gene
Caption: classified to mesenchymal-1, -2, and -5 clusters in organoids (Fig. 1e, f, Supplementary Data **3**)  Supplementary Data 3

Genes (785): POGZ, DMKN, CD59, MAFF, TJP2, PLPPR1, HADHB, SAT1, PLSCR1, DAZAP1, SPARCL1, ATP1A1, RNF167, GINM1, SELENOM, ADGRF5, CYBA, LMNA, NME3, TSPAN8, NUCB2, RNF141, BSND, RPS29, H1-0, PGM1, CARMIL1, TMEM106C, OXLD1, MRPL3, GPAT3, CCDC107, FGF9, BCO2, PTGR1, JUND, ABCC4, DAD1, FOSB, RBM17, HLA-DRA, MT-ND2, RAB18, GPSM2, SEC61B, MRPL18, CIAO2B, NCOR1, NDUFA3, CD164, CPVL, ITIH5, PFKL, LYPLA1, HSPA1B, ST3GAL4, ZNF165, PTGES3, ATP6V0E1, ERH, HES1, SMAGP, ELF3, LBH, ATF7IP2, BHLHE40, MYL12B, STAT2, FRY, ATP5F1B, MMD, BCAP29, QPRT, GAREM1, STAP2, IFITM3, GPAA1, ECI2, TMC4, TIFA, NUDT4, HLA-E, UBC, FUCA1, FAM3C, SLC3A1, SERF2, TMEM50A, BCL7C, KCTD12, CAPS, AUH, TLDC2, GDF15, CDKN1C, S100A2, BEX4, CGRRF1, GRN, CYB5A, EDARADD, SLC4A1, ANP32A, EIF5A, FLOT1, ITPK1, TMEM147, TRPS1, INSRR, CLCNKA, ASB9, STAP1, MAPK1IP1L, PTGER3, CHST2, TMEM87A, S100A4, TIMM10, SELENOH, BAMBI, RHOB, TMEM205, GPR160, RPS26, CRYL1, CTSD, HSPE1, HSP90B1, SLC16A11, CLIP1, CCDC198, CCDC32, FXYD4, CLCNKB, NDUFAF8, DUS1L, EMP2, PCBP2, C19orf53, HLA-B, SDHD, UQCR11, TMX2, EXTL2, CCN1, EGR1, NCCRP1, LAMTOR5, KCTD1, TRUB2, CALM3, HEBP1, COL6A1, TMED9, BTG2, RSRP1, ATP6V1G3, CD151, RPL36A, ALG5, CS, DPM3, GPX3, ACBD5, GSTM3, HSPA6, ALDH1A1, EPDR1, PLD3, EMX1, KRT7, XPO1, SMIM22, DBI, EXOSC7, ATF3, OS9, ATP6AP1, HMX2, NDUFS4, PSAP, TSC22D3, FXYD3, RASSF7, CAT, RPL17, RPS21, CAB39L, FGF7, ATP2A2, SLC25A4, SLC26A4, BEX5, TMEM52B, HOXA7, TMPRSS2, DDIT3, AASDHPPT, TSPAN1, MAN1C1, THAP4, CALB1, RPN2, ABCA5, ZSCAN18, RPL23A, ELF5, GPS2, NEDD4L, EMX2, BAG1, ERLN, SPTAN1, FYB2, LAPTM4A, SLC3A2, ARHGAP18, TMEM98, ODR4, USB1, GMNN, AP2S1, FNDC3A, MT-ND3, COX6B1, CTNND1, AIFM1, SUCLA2, MITF, ITPR2, CCN2, APLP2, TSPAN12, DHRS7, SPTBN2, PMAIP1, MUC20, IGFBP7, RPP25L, HLA-DMA, DDT, SYT10, PCSK1N, TPR, PRXL2A, MT-CO1, PPT1, TRAP1, TMEM106B, EDF1, SPINK1, NAP1L1, RBM4, RPL5, CD81, CRYBG3, ZNF706, NRDC, GCGR, ID3, FAM53C, TPT1, MKNK1, TMEM150C, WAC, EIF5, TNFRSF21, ZFPM1, HLA-DPA1, MAP4K3, OXGR1, CTSH, DHRS3, PPP1R7, ANXA2, MYZAP, METRNL, WDR72, TMEM61, SLC35B3, IQGAP2, KLHL27, SPX, MRPS6, RPL37, KMT2A, INSR, CKMT2, APOE, SNX2, RPL19, EAPP, CYB5R3, RNF152, S100A10, PLAAT4, PMPCA, WLS, ATP6V0B, KRTAP5-8, ATP6AP2, RAP1GAP, PLPP5, SLC25A25, TP53I3, PPP2R1A, UBE2D1, MAPK13, SLC5A3, DRAM1, PHLDA1, PKM, CD74, SERTAD1, B2M, DUSP5, ADAMTS1, ATP6V0D2, DYNC1I2, RGS16, MDK, CDH16, ZFP36, VSIG10, CALR, BRI3, ATP6V0A4, SLC39A4, BTG1, CAMK2N1, MIF, UBE2E2, FCGRT, SAP30BP, XBP1, COX7B, RNF149, SSR4, CD55, PPIA, DNAJB4, LDHD, TMEM101, ZDHHC9, ERO1A, H1-10, TSPAN5, ANKRD22, CCT2, RAP2B, HPN, PDIA6, MOCS2, FAM184B, TPM1, DDX1, RALBP1, NUPR2, VEGFA, COMMD3, IRF1, ARMCX3, SET, RTL8A, ARF4, MAP3K8, HEXIM1, FZD7, EML2, KLHDC2, C6orf132, CLU, FXYD2, HEXA, TRIM69, ATP5F1E, RPL6, PALM3, MT-ND4L, G0S2, AVPR1A, ZFAND5, SRARP, ACADL, TAOK3, IRF9, HLA-DMB, CA12, BAG3, RHOBTB3, MARCKS, HMGCS2, CXCL14, WDR45B, GLB1, MAL, MAP1LC3A, HLA-A, RNF220, TUSC3, CLNS1A, LMAN1, CLYBL, AZGP1, LIPH, SMIM24, SAT2, CCNI, CD63, PIM1, HMGCS1, NTRK1, PAX2, SLC16A5, GET1, PERP, PFN1, RPS2, HSP90AA1, GABARAPL1, SNRPA1, RPL39, PTGES, RTN4, RPL14, FTL, SERPINH1, GATA3, CDKN1A, CDH1, ANXA5, CNIH4, MESD, ZMPSTE24, RHBG, SYNJ2BP, PSMD2, HERPUD1, AMN, ZNF394, TIMP3, SKAP1, FBP1, CHCHD2, BCAP31, RPLP0, CST3, PEBP1, CCPG1, VDAC1, LRRFIP1, TMBIM6, TSEN15, IGFBP5, GOLM1, RACGAP1, ZMYND8, LAS1L, ADAMTS5, CALCA, SPTLC3, ACSL5, TMEM213, UCP2, FOLR1, OXCT1, THRB, GATA2, BUD23, PRRG4, SCCPDH, SPINT2, MCL1, N4BP2L2, UQCRH, GAPDH, IRF7, SOCS3, FAM107B, S100A11, EMC10, KIF21A, CAMK1, ATP5F1A, ARL6IP5, ACAT1, KIT, DEPP1, TBC1D24, TTC3, LRP11, DYNLL1, COX5B, AK2, NDUFC1, ZDHHC3, EMC3, CRIM1, SCPEP1, ANXA6, UGP2, ABHD3, DERL2, RORC, MGLL, AKAP9, CNN3, NFAT5, CD24, INSIG1, TIMM10B, SMIM5, PSMC3, ACADS, KLF5, CD82, MYL6, H3-3B, CTSB, TMEM9, TECR, SPCS2, PYGB, KIF5B, HINT1, SLC16A7, SETD3, SCIN, RPL27, PSMG2, FOS, PLAAT3, ARL1, RPS3A, EHF, GMPR, CLEC3B, MPPED2, MIF4GD, JUNB, ITM2A, KLF6, PDE1A, FXR1, ANXA3, APMAP, SQLE, SLC25A39, TMED2, EPB41L4B, TBCA, TXNIP, GADD45B, EIF4G2, TMEM51, ANKRD29, H2AJ, PPDPF, DNASE2, TBL1XR1, FOLR3, HDAC1, INPP5J, IDI1, COL9A2, DUSP1, PFKP, KDELR1, ATF4, PTMA, SLC26A7, AKR1C1, INTS10, PCP4, SKP1, GLRX, ATP5MC3, ANKRD37, GLUL, TMEM59, PPP4R2, PPP1CC, UGT8, PDIA3, SH2D4A, RARRES2, ZNF655, TMEM38B, WFDC2, AQP6, SYNE2, B4GALT7, HLA-DPB1, ERP27, TSC22D1, MICOS13, NDUFA10, ATRAID, ABCD3, PSMA4, TPM4, BLNK, HLA-C, FARSA, EFEMP1, TMEM50B, CLDN8, VCP, TSPAN7, CLN5, IFNGR2, STX5, SLC16A3, KLF4, AMFR, CLDN4, COX7A1, CLNK, GPRC6A, ARG2, NEK3, RAMP2, PTP4A2, LHX1, ING1, FAM234B, ARPC2, MAGI3, BIK, GPD1L, SUCLG1, UBE2S, EPCAM, DEFB1, SUMO2, TSR3, BSG, FRMD7, ASPH, TMEM126A, HSPA1A, IMMT, SLC38A1, SLC4A9, NDUFS5, ADGRF1, PFKFB3, LIMA1, STK24, EZR, H4C3, RPL7, GADD45A, PPM1A, CACYBP, SEC62, LY6K, EIPR1, MLEC, CD46, BCLAF1, IFITM2, TACC1, MRPS14, SERPING1, COPRS, TMEM109, SLC35F3, ATP6V1A, IER2, BBLN, PTGFR, HIGD2A, DTX3L, HMGN2, CCND1, TMBIM4, LAPTM4B, CIBAR1, TMEM179B, AK3, HGD, PPIC, CARHSP1, SLIT2, CRYAB, HSPA2, DNAJB1, MT-ND6, LIMCH1, SYT17, TMEM183A, DBNL, S100A1, EPS8L1, FOSL2, TPD52, TACSTD2, BDKRB2, GOLM2, ITM2B, ZFAND2A, CLK1, RGCC, NR2F2, FAM24B, FAM177A1, NDUFA13, COBLL1, ZC3HAV1, TXNDC12, TM9SF2, XRCC6, C16orf89, HADHA, CDA, DNAJA4, AAK1, CKB, HERC1, LGALS3BP, SERP1, MSI2, CA8, HSPB1, GRAMD2B, ARL4A, GID8, DPP7, FAM13A, BRK1, PMPCB, DBT, BMPR1B, CCZ1, SHLD2, MT1X, ADTRP, MATN2, BROX, SERPINA1, ZFP36L1, COL18A1, MGST3, SLC25A6, AIF1L, ECI1, THSD7A, CNPPD1, GRB14, CNBP, HACD3, PPP1R15A, SF3B2, MAL2, SCAND1, APOC1, CD9, SHARPIN, GAS6, DEDD2, WASHC3, GK, RHCG, SORL1, MBOAT2, CA2, CISD1, HELZ2, FDX1, DMRT2, UAP1, SF3A1, KHDC4, MXD1, DSG2, SYPL1, BRD2, MT1E, RBM26, JUN, EGR2, ATP6V1B1, CEP20, TMEM165
Column: 41467_2019_13382_MOESM6_ESM.xlsx-AdultCombined_subcluster19-gene
Caption: classified to mesenchymal-1, -2, and -5 clusters in organoids (Fig. 1e, f, Supplementary Data **3**)  Supplementary Data 3

Paper: PMC6884507 (part 2 of 4)
